Paper: PMC9441690
Gene lists read by software from the paper's tables and supplementary files (Rummagene). Names were converted to human gene symbols, whatever the organism studied; row order is not kept.

Column: fgene-13-961009.nxml--Name
Caption: genome. Seven candidate genes were found in the vicinity of the six SNPs detected (**Table 3**)  Candidate genes found by GWAS of ammonia nitrogen toleranceMYCBP2PDIOZFUPF2VPS16TMEM19HOX7
Genes (6): FAABTP, MSX1, MYCBP2, UPF2, VPS16, ZNF146
